Paper: PMC8991185
Gene lists read by software from the paper's tables and supplementary files (Rummagene). Names were converted to human gene symbols, whatever the organism studied; row order is not kept.

Column: 41598_2022_9920_MOESM1_ESM.docx-17-Elements
Caption: were determined as thresholds for NBMSC-PBC, PBC-RNIT, and NBMSC-RNIT module groups, respectively (Supplementary Fig. **S1**)  Supplementary Information
Genes (77): ABCA8 ACTN4 AIFM1 AP2A1 BID CEBPD CPA6 CST4 DDX6 DEDD DUS4L DUSP2 DUSP5 EHF EMP1 ENTREP3 EXO5 EXT1 FHDC1 FOXD2 GADD45GIP1 GSG1L H2AC25 HAUS8 HID1 HMGCLL1 IGFBP2 JPT1 KCNK2 KHDRBS2 KIF13B LGALSL LIMA1 LIMK1 LRRC8E MARK2 MED18 MIA2 MICALL1 MPDZ MPPED2 MTF2 NAALAD2 NID1 OR2W1 PCCA PDAP1 POLR1C POLR3A PPARD PPP2R5D PSMA4 PSMD11 QPCTL RALGAPA2 RNF186 RORB RPS6KA6 RTN4 SALL1 SAP30L SIRT7 SLC46A2 SMG7 SOCS2 SRCIN1 SWSAP1 TBC1D2B TCIM UQCR11 VCAM1 YY1 ZDHHC2 ZNF140 ZNF480 ZNF626 ZNF785

Column: 41598_2022_9920_MOESM1_ESM.docx-17-Elements_1
Caption: were determined as thresholds for NBMSC-PBC, PBC-RNIT, and NBMSC-RNIT module groups, respectively (Supplementary Fig. **S1**)  Supplementary Information
Genes (77): ABCC4 ABHD2 ALDH1A2 ANPEP ATAD5 AXIN1 C1orf21 CDC6 CHEK2 CHMP4B CIMAP3 COL13A1 CRYZ CSNK1E CYP11B2 CYSTM1 DDX3X DGAT2 DLL1 DNAJC3 DYRK3 EGR2 EIF2AK2 FJX1 G3BP1 GDF11 GIT2 HCAR1 HOXA9 ID2 IER3 IL5 INTS7 INTS8 KCTD5 KLRD1 MAP3K8 MCMBP MED28 MRPL27 NME5 NTNG1 OCIAD1 ODC1 PDK1 PELI1 PGAP4 PHF14 PIP4K2C POFUT4 PPP1R15A PTPN14 RPS6KA2 SAMD4B SESN2 SLC13A2 SLC16A3 SLC25A13 SLC39A6 SNX24 SPTBN2 SRGAP1 SRP19 SYNGR1 THBS1 THSD4 TMEM161A TMEM41B TOM1L2 TRIM6 UBE2H VHL XPO7 XRN1 ZNF165 ZNF777 ZNF829

Column: 41598_2022_9920_MOESM1_ESM.docx-17-Elements_2
Caption: were determined as thresholds for NBMSC-PBC, PBC-RNIT, and NBMSC-RNIT module groups, respectively (Supplementary Fig. **S1**)  Supplementary Information
Genes (74): ABHD17C ACP2 ADAM17 ADAMTSL5 ADRM1 AMMECR1 AUP1 CBFB CEMIP CMTM4 COA1 COL6A5 CPOX CRCP CYB561 DLG2 E2F3 EEIG1 EFCAB14 EFTUD2 ETV6 FERRY3 GNRH1 GPNMB HHIP HNRNPL HSD3B1 ID3 KLF7 KRT8 LAMA3 LEAP2 MAP2K3 MED29 MORC4 MPIG6B MRPL9 MYCL NARF NHSL3 NR4A2 NWD1 PEDS1 PLA2G4A PLS1 PON3 PRICKLE3 PTRH2 RASSF8 RETREG3 RPS24 SARS2 SERPINB5 SGK1 SLC35A1 SMPD4 STAT3 SWT1 TACR2 TCHP TFB1M TMEM132C TSPAN12 VWA7 YPEL5 ZBTB45 ZFP30 ZFP36 ZFYVE28 ZIC2 ZNF264 ZNF562 ZNF691 ZSCAN29

Column: 41598_2022_9920_MOESM1_ESM.docx-17-Elements_3
Caption: were determined as thresholds for NBMSC-PBC, PBC-RNIT, and NBMSC-RNIT module groups, respectively (Supplementary Fig. **S1**)  Supplementary Information
Genes (71): AIFM2 AKAP7 ASPA CAT CCNE1 CD55 CDS1 CHD7 CIAPIN1 CLCA4 CLIC1 CNOT4 CREG1 DENR DUS1L DUSP1 EIF1 ELF4 ERBB3 FABP4 GADD45A GRPEL2 HOXA2 HSDL1 KLHL36 KPNA1 KPNA2 KXD1 LGMN LRP5 MACIR MAFF MEGF8 MIX23 NLE1 PAF1 PDGFRA PIP4P1 PLK3 POU5F1 PTGS2 PTPRN2 PTPRU RAD54B RASD1 REG4 RPL12 SCAMP5 SCARB2 SCD SFT2D2 SHH SIK1 SIX1 SLC6A6 SLX4 SOCS3 SOSTDC1 SPRR3 STEAP3 TCP11L2 TEX2 TIMM8B TNFAIP3 TNFRSF10D TOR4A TRPC6 TXK USB1 USP21 UTP25
